Paper: PMC9468813
Gene lists read by software from the paper's tables and supplementary files (Rummagene). Names were converted to human gene symbols, whatever the organism studied; row order is not kept.

Column: Table_3.XLSX-rare_varaints-Unnamed_1
Caption: DCM and her unaffected parents. A total of 354 rare variants in the proband (**Supplementary Table S3**)  Click here for additional data file
Genes (328): ABCB8 ABL1 ACADL ADGRB3 ADGRF5 AFG1L AGAP3 ALDH6A1 ALG1 AMPD1 ANGEL2 ANKS1A APBB1 APCDD1L APOB AQP1 AR ARHGAP39 ARHGEF33 ASCC3 ASH1L ASPN ATP10B BABAM1 BAZ1A BAZ2B BCLAF1 BOD1 C8orf58 CACNA1A CACTIN CAND2 CAPN5 CCDC110 CCDC73 CCDC83 CDH2 CDS2 CEBPZ CEP170 CEP290 CERS4 CFAP210 CFAP47 CHKA CMC2 CNTNAP2 CNTROB COL21A1 COL2A1 COL4A3 COLEC11 CORO7 CPA6 CRB2 CSMD3 CSPG4 CTC1 CUZD1 CXorf65 CYFIP1 CYP2B6 CYP2F1 CZIB DAAM2 DCTN4 DEUP1 DGKQ DMD DNAH1 DNASE2B DPYS DRC1 DRC4 DTX2 DYNC2I2 ENPP2 EVPL FANCE FAU FHAD1 FLG FLT3LG FSCN3 FSTL4 FTCD GALNT15 GALNTL6 GAREM1 GAREM2 GCC2 GCNT2 GGT1 GGT7 GGTLC2 GIGYF1 GNA15 GOT2 GPD2 GPR179 GPX5 GRAMD2A GRM8 GTF2H2C HAPLN4 HIF1A HOXC10 HSPG2 HTRA4 HYDIN IFI44L IFT122 IGFN1 IGSF10 IL11RA IL17RD INSIG1 INTS1 ITGAX JPH3 KCNU1 KDM6B KIAA1549L KIF16B KIF26B KIR2DL4 KIR3DL2 KLHL2 KLK14 KMT2A KMT5A KRCC1 KRTAP10-3 LAMA5 LPIN3 LRIG2 LRRK1 MACF1 MAMDC4 MAN2B2 MAP4K1 MAPK10 MED1 MERTK MINAR1 MINDY1 MMP19 MRGPRX1 MRPL40 MUC16 MUC19 MUC3A MUC4 MUC6 MXRA5 MYBPC2 MYH14 MYH6 MYLK4 MYO1C MYO1D MYO1E MYZAP MZT2B NAGS NANOS1 NAPEPLD NAXD NBN NCOA3 NDOR1 NDUFB7 NDUFC2-KCTD14 NFKBIL1 NFKBIZ NFS1 NFX1 NLN NLRP12 NOAZFP NOL8 NOTCH2NLA NOTCH4 NPHP4 NR4A1 NTSR2 NUP153 ODF2 OGDH ONECUT3 OR51M1 OR5M11 PATL1 PCNX4 PCOLCE2 PDIA3 PFN1 PIGZ PILRB PKDCC PLCXD2 PLVAP PLXDC2 PLXNB3 PLXNC1 PM20D1 PPARGC1B PPP1R12B PRAMEF18 PRKAR1B PRKRA PRMT9 PROB1 PRR4 PRSS22 PRSS56 PRX PTGDR PTPN13 PTPN7 PUS10 PXDNL PXN QSOX2 R3HDM1 RAD1 RAD51C RANBP6 RBBP6 RBM12B RELN RFC1 RFXANK RHOXF2B RIMBP3 ROGDI RP1L1 RPL10L RPL14 RPL21 RPL35 RUFY2 RUSF1 SAMD5 SCIN SCOC SELENOW SELP SIK3 SIN3A SLC12A1 SLC12A3 SLC25A48 SLC27A2 SLC35G1 SLC41A2 SLC45A1 SLC9C2 SLFN13 SLK SLX4 SND1 SORBS1 SORBS3 SPATA18 SPATA31E1 SPATA31F1 SPATC1L SRRM2 SSC5D STAB1 STON1 SUMF2 SYK TACC2 TATDN1 TBC1D5 TBCK TCIRG1 TEKTIP1 TENT2 TFIP11 TG TGFBR3L TKTL2 TLL2 TM4SF19 TM7SF2 TMEM266 TMEM94 TNFRSF10D TNFSF10 TOPAZ1 TP53TG3D TPBGL TRAK1 TRAPPC11 TRPC4AP TTN TYRO3 UBA7 UBE2Z URGCP USH2A USP44 VSIG10L VSX2 VTI1A WDFY3 WDR75 WDR81 WHRN YME1L1 ZBP1 ZBTB10 ZC3H3 ZMAT1 ZNF221 ZNF260 ZNF384 ZNF469 ZNF501 ZNF587B ZNF608 ZNF616 ZNF665 ZNF728 ZP3

Column: Table_1.DOCX-0-BAG3
Caption: a monogenic role in isolated, idiopathic DCM in humans were considered as DCM-related genes (**Supplementary Table S1**)  Click here for additional data file
Genes (10): DES FLNC LMNA MYH7 PLN RBM20 SCN5A TNNC1 TNNT2 TTN

Column: Table_1.DOCX-0-DSP
Caption: a monogenic role in isolated, idiopathic DCM in humans were considered as DCM-related genes (**Supplementary Table S1**)  Click here for additional data file
Genes (9): ABCC9 ACTC1 ACTN2 ANKRD1 JPH2 NEXN TNNI3 TPM1 VCL

Column: Table_1.DOCX-0-CSRP3
Caption: a monogenic role in isolated, idiopathic DCM in humans were considered as DCM-related genes (**Supplementary Table S1**)  Click here for additional data file
Genes (9): CTF1 DSG2 DTNA EYA4 GATAD1 ILK LAMA4 LDB3 MYBPC3

Column: Table_1.DOCX-0-MYH6
Caption: a monogenic role in isolated, idiopathic DCM in humans were considered as DCM-related genes (**Supplementary Table S1**)  Click here for additional data file
Genes (9): MYL2 MYPN NEBL NKX2-5 OBSCN PLEKHM2 PRDM16 PSEN2 SGCD

Column: Table_1.DOCX-0-TBX20
Caption: a monogenic role in isolated, idiopathic DCM in humans were considered as DCM-related genes (**Supplementary Table S1**)  Click here for additional data file
Genes (9): LRRC10 MIB1 MYL3 NPPA PDLIM3 PKP2 PSEN1 TCAP TNNI3K
